Paper: PMC11080771
Source: Rummagene, which extracts columns of genes from supplementary tables. Genes are given as human symbols even where the study used another organism, and not in the table's order.

Column: JEX2-3-e144-s001.docx-1-MARKER
Genes (6): CD40, ITGA5, CD44, GP9, CD24, CD9
